Paper: PMC12540807
Source: Rummagene, which extracts columns of genes from supplementary tables. Genes are given as human symbols even where the study used another organism, and not in the table's order.

Column: 41598_2025_20494_MOESM3_ESM.docx-0-Correlated_Gene
Genes (194): METTL8, MRPL18, VMA22, NDUFB3, LSM3, EMC7, PIGF, SCRN3, DHRS13, POMP, SERP1, TWF1, RAB18, UBE2N, GRIK1, VPS45, MTCH2, TTC8, ESD, VPS29, SCFD1, SRP14, ATP5F1C, PPP2CA, TMEM59, SEC22B, EID2, RAB1A, COQ10B, ARF4, UBE2A, UFSP2, NDUFB6, TIMM17A, FAM174A, TMEM50A, EAPP, COPS8, SPRYD7, RBM45, FDX1, MICU2, RWDD2B, UPRT, RPF1, SPTSSA, COA5, LAMTOR3, SELENOF, EIF4E, NGRN, PLEKHA3, GTF2F2, ATP6V1D, TANK, PNRC2, TXNDC9, HCCS, SRP9, ATP5PB, MED4, GNL2, DNAJC8, TMEM230, MCUR1, SPCS1, SSB, UBE2D3, PSMA3, UCHL3, RIDA, HIBCH, APOO, SNRNP27, C1D, PRR13, LIPT1, CEBPG, NDUFAF4, SUB1, HNRNPA3, BCAS2, DYNLT1, PSMC6, SMIM15, DUSP14, RHOQ, NAP1L5, SELENOT, VBP1, PTS, TBCA, GTF2A2, SCP2, MDH1, SDHD, RAP1A, MTRES1, PSMA4, POLR2K, TMEM126B, PSMD14, TLK1, ZFAND6, LAMTOR5, CRIPT, WASHC3, MTX2, CAMTA1, TP53RK, ARG2, ATP5MC3, OST4, TSLIG1, COMMD1, NUCB2, PBDC1, KGD4, SCOC, FUCA1, MOCS2, ZC3H15, TM2D3, SDHB, CISD2, PPP1R2, VAPA, PPCS, FKBP1A, AK2, PCBP1, TMCO1, SUCLG1, OCIAD1, ARL1, TMEM167B, PDCL3, PSMC4, COX7B, TPMT, FUNDC2, COX7A2, SNRPG, MPV17, SPAG7, DYNLT3, CAMKMT, CALM2, MORF4L1, NDUFA5, SPCS2, CIMAP3, PARK7, MICOS10, DERL2, SUMO1, PPA2, ORC4, DNAJC1, SRP19, SAP18, UBE2F, SKIC8, GORASP2, OLA1, NDUFA12, CDK2AP1, ACTR10, NUDT15, CDC42, RTN4, ITM2B, AAGAB, TMEM165, MOB4, MRPS10, MORF4L2, ERH, HAT1, METTL5, CYCS, CCNC, AIG1, STAMBP, BZW1, ACYP2, TSLIG3A, UTP11, SELENOK, MPC1, PDHB, PDZD11, LACTB, HIGD1A

Column: 41598_2025_20494_MOESM4_ESM.docx-0-Correlated_Gene
Genes (198): PLD4, RBM33, GEMIN5, ARHGAP26, ACVR2B, C2CD3, RAI1, ISLR2, FRMD4A, POM121C, RRP1B, LIMD1, PTPDC1, MNT, ZMIZ1, SOCS7, IL17RA, MEGF8, MCM5, SETD1B, SMCR8, WDR81, INCENP, TNRC18, TBC1D2B, ACSL5, TCF20, WWC1, KDM2B, SCARF2, SLC12A7, MICAL3, NEK6, NEU3, PLXNA1, TRRAP, PLXNB2, WDR24, TECPR1, ZSWIM4, SRRM2, SLC4A2, NUTM2D, CTDSP2, ANKHD1-EIF4EBP3, VAV2, RASGEF1B, KIAA1549, ZNF74, RAP1GAP2, JARID2, SVEP1, RNF216, BAHCC1, EHMT1, LINGO3, KMT2C, TONSL, NOTUM, ZMYND8, FBXL18, GCN1, NR2F1, MYO9B, MLLT6, ARID3A, MAML1, MAB21L3, SMYD4, JADE2, RAPGEF5, IRS1, ALPK2, FAM78B, FOXO4, CARD10, TCP11L1, ARHGEF37, NUP214, ARAP1, MBP, MAPKBP1, PCNT, BAIAP3, DOCK6, ZNF862, LRP5, GIGYF1, PDZD2, SHANK2, NSD2, ZNF608, TNFSF15, AGFG2, CRAMP1, SUN2, NEURL2, CCDC97, NFATC2IP, CASKIN1, AMER1, TYK2, MCM3AP, ZNF169, ZNF710, TMEM94, HIP1, TRIM56, MYH9, POM121, ZSCAN25, IGFBP5, RNF44, LAMA5, IQSEC1, HCFC1, SBF1, TNS3, ARHGAP35, URB1, C5, NUP62, MLXIP, CREBBP, USP49, CNKSR2, PLEKHA7, SETDB1, RNF213, ABCA2, PHLPP1, MYO18A, ZZEF1, GGA3, DNAJC22, ZNF623, SRCAP, H6PD, POLE, UBAP2, ABCC1, TBC1D16, EPG5, TSC22D4, ZNF609, TCP11L2, ZNF496, PTPN3, ARMC9, RPTOR, NCOR2, ZBTB16, BMF, PLEC, PKHD1, TSHZ1, TTLL12, SLC12A9, RPH3AL, KMT2D, FOXK1, CPZ, ASXL1, SIPA1L3, AP5Z1, IP6K1, ZFP41, ZNF618, LAT2, MEGF6, SNX33, ZNF740, ZNF407, IRAK1, PDCD11, KMT2B, PDPK1, CDK13, CLIP2, MINDY1, TSC2, CASS4, TPCN1, MAU2, INTS1, ABR, WSCD1, SEMA6C, PRDM15, CPSF1, LLGL1, CABIN1, ABCA3, F2RL2, ZNF646, SETD1A, PRAG1, PKD1

Column: 41598_2025_20494_MOESM5_ESM.docx-0-Gene_Name
Genes (341): HSD17B12, GINS2, PAQR4, DIAPH3, ASF1B, PRXL2A, GNA14, FOXN4, FZD8, CDC25C, SP140L, HENMT1, PRKRA, VWA8, ZNF711, UTY, CDCA5, B4GALNT1, TMEM45B, TAFA4, SYCP2L, CARMIL2, H2AC8, H1-2, FCHSD1, CENPA, ABCG2, CEBPD, SLC45A1, UGT2B15, NEK2, ORC6, HGD, PCLAF, HELLS, RRM2, LCP1, CHEK2, PDZK1IP1, PRIM1, SLC34A3, PAK3, GULP1, KIF15, DAPK1, BHLHA15, STAT5A, PROS1, RMI2, PEG3, PARP10, MELK, UGT2B17, ERVMER34-1, SPATA18, GPLD1, CEP55, TUSC1, ATF5, NQO1, PARVA, NAV3, CDC6, SLC39A8, ALS2CL, ADRA2A, CCNA2, MECOM, E2F8, FNDC4, PRR11, AMOTL1, CRYBG1, CLU, SYTL2, H2AJ, SKA3, MYBL2, CDCA3, CKAP2L, TERT, ESPL1, ANLN, GNAI1, PIF1, BLM, TGFBR2, CAB39L, SWAP70, PLIN2, CCDC74B, OBSL1, ITPR2, KCNH8, TMPRSS11E, ZFAND4, ANK1, CDKN3, NFU1, UGT2B28, SLC5A1, AGR2, RIPOR2, ZNF132, THRB, KLK2, CLEC7A, PIMREG, DPP4, TMEM179, DNAH2, CDC45, ZNF185, RPP25, IGFBP2, HOXC12, MCM5, TRERF1, CTAG2, FZD2, PRTG, CDC20, PCDH11X, ANO9, TRIM58, SLC6A17, UAP1, SMIM3, ELAPOR1, MSH3, FKBP4, TNFRSF10C, SYT4, TWIST1, CDCA8, PABPC5, TLL1, KCNK5, GLYATL2, SLC13A3, MALL, RAD54L, NIBAN1, CENPI, FTCDNL1, IL36RN, EFS, ABCA12, SPRY1, TM4SF1, LXN, EMP2, CLIP4, RASD1, GNG3, PMP22, GRIN2C, CCDC159, UGT2B11, SEMA6D, ALDH5A1, MCUB, RGS11, SLC6A9, PCDH11Y, RGS17, MT2A, NOS3, H2BC8, MTFR2, EPHX4, GTSE1, HMMR, KIFC1, KIF2C, PTPN20, SCARA3, PLEKHF1, GAL, TEAD4, DSC3, PTK6, CD163L1, ADAT3, ADA2, ACSS1, WDR62, RBP7, RECQL4, ANKAR, HS6ST2, PHLDA2, AHR, ADRB2, LHX6, FCAMR, RUMY4, MAD2L1, RUMY2, TCF19, TICRR, COL26A1, DDR2, OSBPL10, OR51E1, STAB1, FH, AQP3, REEP2, FAXDC2, MAP1LC3A, LHX9, EPPK1, SHCBP1, SMIM10L2A, PLP2, KLHL3, MNX1, THBS1, CES4A, FADS1, CADPS2, SLC7A5, SLC1A3, EEF1A2, PLK1, DNAH8, SLC23A1, DGKH, MT1G, SLC22A3, RIT2, PSTPIP2, LACC1, OIP5, HES4, ASRGL1, ASPHD1, RCN3, CTNNA3, BMP8B, POF1B, WNT5A, PKMYT1, SEMA4G, BRI3BP, CNGA1, TUBA4A, TACC3, ASTN1, SLITRK6, KLK3, COXFA4L2, GPX2, ZNF367, PHTF1, S100P, KNL1, ACTRT3, TMSB4X, HTATIP2, MAGEC1, SMAGP, HYAL3, CBR3, CADM1, PSMD5, CYP1A1, ZFHX4, SLC52A3, MCM10, ISYNA1, ESYT3, TBC1D4, NCAPH, GGT1, CCDC122, APP, UHRF1, POLR3G, CTSC, TMEM165, UGT2B10, ZNF594, COX7B2, GUCY1A2, TNFRSF14, SLC16A14, EXO1, PPP1R14C, EVA1B, TRIM46, SLC1A4, SHC3, FAM111B, MT1X, NXPH4, HMGCS2, AADAT, RASEF, ZNF785, ASPH, TROAP, EIF5A2, SPC25, ESCO2, NCKAP5, SFN, BIRC5, TMEM205, TUBA1B, GJB1, HOXC10, TYMS, KIF4A, FANCA, OAS3, FLT4, CBLC, CRYBG2, GADD45B, FADS2, VWF, SDC1, WDR76, ZNF665, CDH3, NCAPG, EVX1, RBM24, BMPR1B, SLC27A2, FN3K, FERMT1, SLC29A1, RGS16, TUBB6, DTL, PRUNE2, NUF2, MAPK13

Column: 41598_2025_20494_MOESM6_ESM.docx-0-Gene_Name
Genes (374): HSP90B1, SERPINI1, SH3RF3, MANEA, TRIM2, RIMS3, MAGEC2, ANKDD1A, CCDC30, MS4A8, ZNF578, CYP2E1, SRSF12, RAB6C, RAB27A, COL4A4, HHAT, RIMS4, POTEF, AMH, ENTREP1, MAPK4, PLXDC2, MYOZ1, GNAQ, NFATC2, VWDE, TSHZ2, ARK2C, CHST11, TINAGL1, SCD5, DYRK3, SPEF2, NXN, GLIPR1L2, PTPRR, TNS1, BMP6, SI, ABCC8, EBF3, CRYM, KCNRG, PTGES3L, STON2, KALRN, NREP, CPQ, NLRP11, BDH2, CFAP126, GPR37, GSTA1, SP8, ZSWIM6, RAI2, ZNF491, CAPN5, SPEG, TSPAN1, NRXN3, BOC, GPC6, PTPRK, COL27A1, KIAA0825, TSHZ3, CD274, IRX6, ARNT2, SLC15A2, LDLRAD1, CLIP3, TNIK, NTF4, ZFP2, TMEM170A, SRGAP1, KCNN2, IKZF2, CACNA2D2, TENM1, PXDN, GNG4, PELI2, ATP11A, MLLT3, VWA2, ZNF737, RCAN2, TCF7L1, ZNF619, POPDC1, MAGEA1, CAPS2, RASSF2, PDZD4, ZBTB20, NIPSNAP3B, SLC1A1, KCNC2, CTAGE4, SLC22A31, PCDH15, ST6GALNAC5, MAP3K12, ACOX2, NSG1, CTTNBP2, PDZRN3, DNAJC28, TMEM59L, MYO1B, HOXB3, UCP2, ROR2, ITGB2, NMNAT2, SYT1, FRMD3, CCN3, DRC7, TUBB1, VAMP5, NR4A2, RIGI, SDK1, RFX2, TNFRSF25, CSRNP3, LRRTM4, TMEM158, SNAP91, CHRNA3, TENM2, SOCS3, IFI27L2, CDHR1, AFAP1L2, PDGFRL, PHLDB2, SPOCK1, COL5A1, CAMK1D, RNF150, GLIS2, SPTBN1, HES2, BEAN1, FAHD2B, ADRA1A, ZCCHC18, PALMD, FSD1L, EFEMP2, STK32A, LRP1, MANF, PLXNA4, WWTR1, LCN12, CACNA1H, FRMPD2, TTC16, UNC13C, RADX, VAMP7, FAM177B, FBXL7, PDLIM3, KLF8, FOXJ1, PLCG2, TMEM232, FBLN2, RAG1, CAMK2B, TCEAL3, HOXC8, PDGFA, PLCB2, GPR161, LTBP1, ERAP2, BRSK1, CFAP251, SMOC2, NRXN1, ST8SIA4, PGM5, ACE2, FSIP2, TMEM266, IRS2, MKRN2OS, EFCC1, NRG4, PITPNM1, DNAJB9, KLHL32, RNASE4, BACE2, PAQR8, RASGRP1, ELOVL4, KIF7, SYNPO, KCND2, MUC4, SPMIP1, OPTN, HEPH, DDX60, SYT3, TNS3, PAGE1, ITGB7, ESAM, CYP3A5, TUBA1A, ARHGEF3, NOVA1, ERO1B, PRIMA1, NANOS1, ADAM23, ADGRL2, VCX3A, MSI1, MAPK10, PLXND1, HTRA1, SERPINE2, NUCB2, RALYL, ATP10D, PPP4R4, ADAP2, KCNMB4, EFNB3, DUOX2, TIMP3, FAM110B, NLGN4X, PHLDA1, MCTP1, MAN1A1, TMEM163, WDR17, ID3, C1R, RLN2, ANO7, BCL11B, KCNH3, ATP8A1, VCX, PNMA2, PGM2L1, ST6GALNAC1, CBLN2, CALCRL, CYP26B1, SLC44A5, TVP23C, RFX6, SLC6A16, SEL1L, HSPA5, ENPP5, CHST15, DCDC2, TMEFF2, IGF2BP3, CD24, TMEM91, ZC4H2, PTPRB, PLEKHB1, STAT6, SLC4A4, RAB6D, ESRRG, AZIN2, XDH, PRRT4, CACNA1G, RASSF6, IGIP, EPAS1, DDX60L, PLCL2, ALDH1L1, BLNK, SOCS2, MID1, NFASC, MINDY1, CITED2, USP2, EMID1, FYN, CNTN3, NRG3, GFPT2, ALB, SPAG16, PALM, ZNF253, HOXA10, GLIPR1, NR6A1, SCN1B, EPB41L4A, SPATA1, ZNF595, CDH18, BCHE, FBXL2, SLC25A29, IFIT2, GPX8, CYP2S1, CYB5R2, DSEL, NAALAD2, SPTB, EFHB, SLC38A3, PARP14, SAMD5, ZNF648, RAPGEF4, SPEF1, MAP2, METRNL, MCAM, FBLN1, NFATC4, SAMD14, HSD17B14, ARMCX4, CRACDL, MTSS1, RSPO4, WLS, CACNB2, CENPV, PIGZ, FGFR2, EPHA7, RBPMS2, VIM, ACSM1, PCP2, RDH10, SAT1, EPS8L1, SERPINB5, CDKN1C, IL1RAPL1, KCNIP3, PLXNA3, ADORA1, NCALD, GSDME, ACSL4, VPS37D, ZNF454, MEST, SULF2, ZNF93, OR13C2
